Paper: PMC4515125 (part 5 of 5)
Source: Rummagene, which extracts columns of genes from supplementary tables. Genes are given as human symbols even where the study used another organism, and not in the table's order.

Column: embr0016-0863-sd9.xlsx-ST8A-Unnamed_12
Caption: in active p63 binding sites with the H3K27ac mark (Fig4A; Supplementary Tables S7 and **S8A**)
Genes (2294): PDZRN3, TMEM144, OPA3, NINJ1, ABLIM1, TJP2, MANBA, RGMB, DTX4, MAP3K7CL, STAT6, C4BPA, LUZP2, GPR132, KLK9, PPP6R3, ADM, CAV1, KIF4B, SCPEP1, MAGEF1, DYNLRB2, DAB2IP, MGAT1, SNX13, CYP26B1, GLTP, VEGFC, TFPI, RREB1, SLC22A3, HIPK2, ZNF18, VMP1, ZFP41, DCAF17, MYLK, PDLIM1, PAPPA, VPS35, HDC, UACA, DIO2, GCG, PALLD, SLC19A1, TECTA, TRIM14, GET3, CDIP1, ABHD17B, LAMA5, IKBKB, ARMC8, ASCL2, HLF, MET, ATE1, PCMTD1, MYO1B, CCDC88C, KLK5, NCKAP1, TRAF7, DNM1L, HOOK3, FAM185A, ARRDC2, CAP1, CD109, SGMS2, ARRDC4, NHS, CREB1, LCE5A, FGF9, MARCKS, SPATA31A7, LRRC1, CCDC85C, NIPAL4, TCF12, NRCAM, ACER3, PIGB, LYST, PNRC1, DYM, ANK1, KCNE4, TMPRSS4, CDH23, CCDC172, SPOPL, CSK, ANXA8L1, ESRP2, NPHP1, GABPA, RFX8, TNS3, PCNX4, ALX4, ADAD2, SCAF11, LRFN5, SYK, PYCR2, LIPG, RNF216, PIK3IP1, NFKBIZ, HEATR4, CACHD1, ATG4A, FAM107B, FER1L6, DENND4A, PDE7A, RANGAP1, SLC27A1, MYLIP, KCNK7, BLCAP, CYTH1, BCL2L10, CTTNBP2NL, CYP24A1, SRCIN1, ATP6V1H, KIT, C12orf75, MKNK2, SIAH3, CD44, SAMD12, TAGAP, USP31, DNAJC5B, COL4A5, ATP8A2, TFEC, BCL11A, DOCK3, ABHD12, MAGI1, CDYL, PFKFB3, VAC14, HIVEP3, LGR5, UBR1, MN1, AOPEP, LTBP1, CIROZ, PXK, PPP1R3C, LPP, ATXN10, PIP5K1A, UFM1, RPRM, ITGA1, ADAMTS1, TMEM98, TMEM132E, POLR1D, SNCA, ASPSCR1, ZNF211, SDK2, ZNF516, SMAD7, CDK17, MRPS18A, TAF1B, STAT2, MEP1A, CAPG, CASQ2, ADA2, SAXO6, VDR, PLCG1, CXADR, RFFL, LRIG1, VIRMA, SPATA31A5, ZHX3, DIDO1, ANXA8, SULT1A1, CERS3, PPM1F, SPO11, HDAC4, MAF, KIRREL1, ATOH8, CEMIP, SLC16A6, ASCC3, PIEZO1, ZSCAN25, MAFB, SBF2, BANK1, SNX9, STK24, ATP6V0A1, BRI3, CDK1, SAV1, USPL1, SPG7, LCORL, F5, SPP2, MAPKBP1, FAH, CDCA4, ACTR1A, PIAS1, ALDH7A1, KRT83, KIF5B, ONECUT3, SSUH2, KCNQ5, RGS2, DESI2, IGFL2, PPP1R3G, AP3M2, TFEB, SDC4, RAD51B, WWOX, SYT2, TOP3B, NXPH2, TSPAN5, HACE1, PKNOX1, LRBA, ZNRF2, AMOTL1, MYLK4, RAP1GAP2, B4GALT1, TNNI2, TUT7, CDH18, SP3, PRKAG2, NFIC, GALNT15, ARFGAP3, WHRN, FAM222B, CLASRP, RDH10, PUM1, SRGAP1, MCUR1, VDAC2, ACTBL2, IARS1, DHRS9, BAZ2B, AJAP1, IRF2BPL, SRSF11, ACACA, JADE2, STING1, CC2D2A, DAZAP1, PLXDC2, OTULIN, PPIB, SLC29A1, IRAK2, CD274, SNTN, BICD1, UBR3, HTRA1, PPP1R36, SLC2A13, USP40, MSTN, HIVEP2, PROM2, LAMA3, STX6, DDR1, FLG2, RPS24, S100A10, NUAK1, CDKN3, MAP7, CDS1, BCOR, PSAPL1, PTPRU, TTC28, PTPRF, COBLL1, DDX10, DIP2C, TPST1, LAMC1, FAT1, MAP3K20, TMEM117, CDRT4, CEP120, NCALD, BMAL1, DUSP10, LAMP2, PROC, ATAD2B, DLC1, FAT2, GHR, FAM220A, GPR75-ASB3, FGGY, CDC45, PTGER4, IPCEF1, MCU, C14orf132, ULK4, MEDAG, CORO1C, ACVR1, PTPN3, ART3, SETD5, PLA2G6, SCEL, LRP11, ZNF644, NDUFV2, SNN, TMCC3, SLC45A1, UST, KCTD1, UQCC1, USP24, HERC3, CFAP298, RIPK1, OR5K2, SPRY1, WASL, SLC14A2, RPL39, GNAL, FAABTP, CARD16, PHACTR1, GPR161, SPECC1, TENM2, STAM2, NSG1, CCAR1, PPP1R2C, SUB1, ZRANB3, STK4, B4GALNT4, RBFOX3, DCTD, STEAP4, DCBLD1, ZNF143, EYA3, CYSTM1, ALG8, SULF1, SLC25A31, ACO1, ATP2B4, DCST1, ST8SIA1, ARMC6, PARD3B, FAM234B, DYSF, RBPMS, DAPP1, PEDS1, LMNTD1, CLDN17, KIDINS220, PLD5, RNPEP, CAPZA2, MLLT10, YTHDF3, BMP8B, RAPGEF4, ASIC2, RPS8, IRX3, SFSWAP, ABI3BP, MOB3C, CALML3, PRICKLE2, SNRK, CLASP2, GJB6, PHF20, P3H2, WDFY3, FEZ1, ZDHHC3, IL1RAP, MSI2, CCDC62, YES1, STARD10, NSUN3, PLXNA2, MAP2, UBASH3B, TFAP2C, SHB, MBL2, P2RY2, GRM8, HPS4, MAP3K4, AXIN1, CCSAP, PKP2, EMC2, CLMP, DUSP5, PTPN14, RCL1, TSPAN14, TTC39C, RASSF5, AUH, GBE1, HAAO, BRD1, BRD4, BMP7, NDC80, CWC22, SHOC2, ZMYM1, ALYREF, EXOSC9, RIMS2, MAPK6, RPS15A, SLC5A10, OR51B4, MARK1, NDE1, CSNK1G3, BMX, RRAS2, PLEC, POLM, WDR41, TNR, PGRMC2, HOXB1, NAA38, TOX, UBE2D2, CPO, IKZF2, CCDC158, RARG, SDC3, TCF20, KAT2B, VAV3, ERC1, GARRE1, MLLT3, CMTM7, STRN, C9orf72, PCDH7, GABPB1, GALNT2, C1S, PALB2, RAPGEF1, ODF2, SMIM3, UBE2G1, TAMM41, FMNL2, REPS1, PHC2, KLHL31, PRRC2B, TLE1, ZNF57, PTCHD3, GALNT1, SCNN1A, NEDD8-MDP1, TLN2, UBE2V2, PPP1R9A, ROBO1, MACF1, TCERG1L, NSFL1C, PBX1, CPT2, TMF1, CDC14C, GADD45A, CCDC6, ODAD1, NECTIN1, SMG5, UBR5, CEBPB, MRM3, RRM1, PLXDC1, NCF4, ADGRF1, PTPRT, MYCBP2, ESRRB, INPP4A, AFF1, ZNF710, TES, ZNRF4, LAMB3, SSH2, RYR1, MBD2, AKNAD1, TRMT10B, PELI1, ZNF195, CSMD3, KCND3, RABEP1, CERK, WNK1, BORCS5, JUNB, ANXA13, DNAJB12, PRSS23, MCCC2, KAZN, PIK3C3, ARHGAP24, FOS, AUTS2, DHX35, ST3GAL4, RYR3, DTHD1, SDCCAG8, EPS8, DLG2, EML5, DKK3, ANO3, NR5A2, GMDS, MAB21L4, CDIN1, ARNT2, SH3GL1, IL1B, SF3B1, CNTRL, FHOD3, STK39, ATXN1, ALDH1A1, KCTD16, PSMG2, PSG2, MAPRE1, BAIAP2, JARID2, GRHL3, MED13L, ADGRF3, UNC45B, TADA3, IFNGR1, RHBDD2, TRIM29, EFNB2, ANKRD11, DCBLD2, PTK2, CNKSR3, COPS7A, RAP2B, AZIN1, LMO1, JAZF1, UGT1A9, TBC1D9, CEMIP2, TMEM131, TNFAIP8, RTN4RL1, SYN3, RABGAP1L, NREP, FAM50B, GSDMC, APCDD1, STK17A, RPF2, RALB, HECW1, VPS13D, LSM5, DOT1L, HS6ST1, COMMD1, JAG2, OSBPL3, TBC1D2B, PDSS2, TJP1, PRDM1, CYB5D1, PLCXD2, THEMIS2, PRKCH, STK32B, ADK, SELENOI, HSPA13, DPH7, TEAD1, LAMC2, DSTN, TTC27, EXT1, SRD5A1, PRKX, ITPRID2, PLAC8, NDUFS4, LRRFIP1, MSX2, MECOM, GPR87, C5, TBC1D32, GPR50, MYRIP, HNRNPM, ZBTB49, CUL3, MACROH2A1, EPB41L4B, FOSL2, ZMYM5, GCNT4, DOCK4, APPL2, CSNK1A1L, NACC2, GDPD5, AMPD3, EXPH5, CCBE1, ROCK2, NCOR2, CBL, AK2, CA1, DHX15, ELAVL2, SACK1G, ZNF648, SPEN, IFFO2, KIAA0232, CLMB, ARHGEF3, RASSF10, SH2D4B, IL36G, CEP112, NR2C2, EIF2B5, PDZD2, STMND1, B4GALNT2, AGTR2, DNAH17, AP5B1, EIF5, ASH2L, FAM124B, MRPL38, ZNF365, PHYKPL, SLC25A20, COL18A1, VAMP4, IL20RB, NEDD4L, GADL1, HNRNPL, HLA-G, LMO4, DIPK2A, SYNJ2, ZKSCAN1, GATA3, B3GNT2, PPP3CA, MSL2, EFCAB14, INPP1, SOCS5, EXOSC5, EFNA5, CD9, TRAPPC6A, RNF17, UBXN2B, IPPK, SEMA4B, RB1CC1, MEOX1, ASTN2, PXN, VPS37B, SNX29, CDCA7, AREG, NELL1, BAG1, NWD1, GGA2, PPM1L, CHLSN, CCK, OSBP2, MYL12B, CIAO2A, YBX3, LGR6, PICALM, ERAP1, NARS2, DCLK2, MEF2D, ALAS1, RBM47, PARD6G, FOXP1, AHDC1, GRK4, ABCA13, FNIP2, ZFP36L2, COL27A1, RETREG3, HRH1, ESRRG, AMOTL2, MAP3K5, NHLRC3, PUS10, ANGPT2, CLCN1, ACSL1, XYLT1, CYRIB, EVL, BBC3, SLC38A4, MICAL2, PACS1, LRIG3, KDSR, RNF38, SNRNP48, AIFM1, FAF1, KCNJ4, ELOVL6, VCL, ID3, CD180, AIG1, RPTN, STK11, DGKH, RHBDD1, ADRA1B, SGPL1, CDKAL1, DEFB1, COL4A1, ELL, DDB1, NCKAP5, ZFP57, KRT75, TRIM69, EML2, PCYT1A, NEURL1B, ADRA2A, CTBP2, FOXK1, CNTNAP3, MYO16, PKIA, GON4L, ZNF827, ADCY9, ZP3, SLC9A1, MAGEC2, BDH1, PRR7, SEL1L, SPMIP3, ULK2, DHRSX, PMAIP1, CD200R1, GARNL3, ZBTB7A, FIS1, CCR4, GRAP2, EIF4EBP1, FASLG, FTO, RBBP8, FBXO4, CNRIP1, VPS4B, LRRC8D, SLC39A10, DNAJC6, SLC44A3, XCR1, PAWR, MYO1D, THOC3, PYHIN1, LLGL2, DOCK9, PDGFC, TRABD, DCPS, ARMC10, ADCK5, PLEKHO2, OR4F5, P4HA2, GMPR, CRIP2, SERPINB13, MAP1LC3B2, UBAC2, RCC2, FEM1B, NBPF10, TP53AIP1, HSPD1, STK33, ROCK1, RDH16, ABI1, SVIL, GNAQ, CRPPA, CTNND1, FAM241A, MOB2, MGAT4C, IQSEC1, DPH5, CSNK1G1, RAD23B, EDARADD, FST, IFNG, HPSE, SHC4, ANXA1, ETV3, IRAG1, DSE, CBX1, BCHE, ACKR3, PROS1, RNF130, SPINT2, CYP7B1, TBC1D7, TERF2IP, DR1, HMGXB3, RGS20, NEBL, TLCD3A, SRP9, SOAT1, PNMA8A, TSPAN13, KRT25, WRNIP1, CDKN1B, IMMP2L, SETD2, C18orf21, CA12, UBE2U, FHIT, EMX2, ATF7IP, REEP3, SAMD4A, SIGLEC15, CEP128, NOTCH4, FOXJ3, PCDH9, POU2F3, HEG1, SLC25A46, RAD21, CKAP2, CNTNAP2, SIPA1L2, TGFBI, SLC38A2, SMTN, TMEM245, GTF2F2, KRT19, TSNARE1, AP2B1, ARL5B, FAM20A, GSTA3, DAAM1, ERG, TAFA3, TGIF1, BABAM2, STAT4, ZSWIM6, RRAGD, CAPN8, ELF1, COLEC11, TECR, MMP2, FGF12, DNASE1L3, HEATR5B, RIN2, ERICH1, NR4A2, ASPH, SPATS2L, UBQLN2, PTGR2, VPS35L, EVPLL, ZZZ3, XDH, TM4SF18, CFAP46, RAB40A, CDC123, TFAM, NRG1, SHCBP1L, EFNB1, ATP10D, KRT3, USP25, TRAF3IP2, SLC16A2, CYP3A4, ABLIM2, MOK, TMEM154, GALNT12, NUDCD3, PTPN1, ZBTB48, CTPS2, MAP3K1, PITPNM2, EDEM1, PDE8A, ISM1, APP, SORCS2, AQP9, PIGN, GLCCI1, HSPB1, SPRY4, TMEM174, RASGEF1A, CNNM2, AAK1, ATOX1, CYYR1, KRTAP2-4, CEBPA, EHD3, DIAPH1, PMEPA1, SLC7A8, EIF2B1, CCSER1, POU2F2, LRRC49, SLC22A2, PRKCA, FAM120A, SPTBN2, PIKFYVE, HACD1, AAR2, VPS36, KLF7, SLC48A1, ETS2, RAET1E, SNX2, CMTM4, MCHR2, SERPINB12, ME3, MAD1L1, CSF1, ABHD5, BMPR2, FOXK2, RAD51AP2, GPRIN2, MCEE, EZH2, BNIP3L, AFMID, EPHA3, EMP2, METTL22, PDE1A, PLPP1, RASSF9, NR1I3, ATRN, ATF1, KLF12, ARHGEF12, SLC6A11, FOLH1, TANC1, ASB1, MYD88, DYRK1A, SLC7A11, PARP8, FILIP1L, FANK1, PDLIM5, MTAP, MAML2, TFCP2L1, GFOD1, SLX4IP, USP3, EEA1, FAM110C, DLGAP4, SNCG, TASP1, GRAP, PARVB, EHD4, CHST3, GRB14, ATP2A2, EIF4E, BRME1, ZNF395, SASH1, ETAA1, VWA3B, NIN, PRLR, CAV2, SEMA5A, FAM110B, SLC41A3, FAM53B, CAPZB, TCP11L2, CREB5, CGAS, SERPINE2, FANCM, MBNL1, TTBK2, GRIK5, KRR1, GNAI1, PPP1R13L, TGFBR3, MAPKAPK2, EIF4G3, MPP7, SLAMF7, CTSH, CYP46A1, ILF3, LITAF, MRPL45, CRACDL, SSH1, SPTSSB, SPTBN1, ARMC5, SERP2, TLL2, TRABD2B, TRIM26, PINX1, TMEM266, KMO, SPATA31A3, LIPC, CCM2, ZNF618, EVA1A, SERINC3, PRICKLE1, PRDX5, KCTD15, CRLF3, BCL6, WDR26, SIPA1L1, MAGI3, DUSP7, GTF2I, S100A7, OCIAD2, CALD1, RAPGEF3, DDAH1, TBC1D8, HROB, KIAA1549L, ELK4, KCNC2, PTBP3, ALDH16A1, OPRM1, NOCT, ST6GAL1, RBPJ, CCZ1B, MRPL4, FLNB, NMNAT2, VSNL1, MAPK1, IL1R1, ANKRD28, XPR1, TBC1D14, DAD1, MMP12, ARHGEF16, FAM25C, HAS1, HIVEP1, BCKDHB, NUP93, CASZ1, PRKCE, THADA, FOXO3, RECK, SURF4, HEATR3, MDH1, PATZ1, UQCRHL, ENAH, ATP5F1B, DLGAP5, CXCR1, FMO1, FAHD2A, PTP4A1, CDK6, CTPS1, TBC1D10A, SLC24A1, THSD7B, DNAH9, GAS1, NID1, TPBG, TMPRSS7, CDC25B, GAS7, ITGAM, RANBP3, SLC15A1, GFPT1, DLEU7, FAM131A, ZNFX1, TADA2A, SULT1E1, CAMK1D, AKAP9, RAMP1, KIF13A, TRIOBP, PSG1, TFAP2A, CDC42EP4, CNOT2, CROCC, MTCL2, SCAMP4, CCDC138, CERS6, SIPA1L3, PPFIBP1, AKR1A1, VGLL3, KLF4, IMP3, PPL, RAB18, ASB4, FSIP1, TTLL12, MSRA, PSG7, MPPED2, MAP4K4, ZMYND11, L3MBTL1, ZNF664, CNBP, RBM41, DIP2B, SHOC1, MYO10, PLEKHA7, CNOT12, FANCI, SH3RF2, F3, EPB41L4A, KTN1, XXYLT1, FMN1, DENND5B, LDLRAD4, TRA2A, NMU, CHCHD3, SOX5, PNLIPRP3, SH3BP4, GPRC5C, FAM81A, MAT2B, FJX1, KCNS3, DHX32, UBE2F, NOTCH2, PUM2, PLK2, CXCL13, CRISPLD2, CCDC146, SGPP1, SLIT3, FAM89A, ENSA, CFDP1, TNNI1, SLC39A13, FSD2, ESM1, PLEKHG1, AASDHPPT, TNFSF9, PNPT1, GRIA1, COQ2, MFSD2A, SRP68, TLE4, PPP1R10, TRERF1, CIDEA, UBE2D3, LSAMP, IBTK, SULF2, MIDEAS, CCDC149, EDNRB, TRIM2, ACP3, MTSS1, SETBP1, ZNF816-ZNF321P, PRNP, ZNF462, ZBED11, PTPRB, GDF10, FGFR2, NELFB, SKA1, GM2A, FBLN1, MTM1, TRIM55, SACK1B, USP46, MACC1, LAPTM4B, NXN, BMF, TBL1XR1, NEDD9, CD58, DPRX, JADE1, COL4A6, OSMR, PDE11A, CRYL1, PAK2, PIGU, NEGR1, RUMY4, SLC25A17, VIM, ENPP2, MAOA, STN1, AKT2, NEK7, KYNU, TIA1, SUFU, ADAT2, USP48, ADAMTSL1, PIDD1, SNX19, ATP1A1, TBC1D23, ZNF598, CSRP3, HTT, AP2A1, CACNA1C, MRPS27, ACOT11, STAM, EVI5L, AEBP2, DHX8, PTCHD4, MOB3B, ABHD17C, C2CD4B, SP110, FBXW11, IFI16, ARHGAP27, CDC73, LRMDA, PLAC1, ZC3H12C, NEMP2, WASF3, CLTCL1, C1orf52, PCBP3, GNPDA1, ABCC5, DEDD2, DTX2, NCK2, ZNF420, FHIP1A, PJA1, EPHA8, TLE3, PTPRN2, MICALL1, RHD, DRD2, TACR3, GSPT1, ACAD10, TINAGL1, DCTN3, GIMAP8, RAB8B, EPHA4, EFEMP1, FRYL, FOXP2, TCF4, PPP2R3A, ASB7, SLC2A2, DIAPH3, SYNC, PRKN, STK10, URI1, TTC3, WNT7B, WSB1, TSLP, ACR, BTN3A2, PRMT2IP, RADX, TCF25, LUZP1, ERBB4, TRPM1, CUL2, IVL, CLN3, MRPS28, UPP1, RRN3, CARM1, RASAL2, SCML4, WDR43, MAST3, CCDC86, NGF, NKX1-2, SOSTDC1, TXNRD2, SEMA3D, PIWIL4, TEX44, C4orf51, SMYD3, ETNK1, PKP1, ATG7, CHP2, SALL1, ACSL3, TNPO1, ZBTB43, TNRC18, CLIP1, VWA2, ANKRA2, S100A2, CCNJL, DYNC1H1, NMT1, SZRD1, FOXL2, SLC6A2, SMURF1, ETS1, SUSD6, SLC16A7, DNAJC18, ASAP1, EDAR, GTF2B, LRRC74A, ST7L, ATP11B, WDR91, PRKG2, HES1, CAP2, IRX1, PPP2R5A, SMARCAD1, DNAH5, CAND1, ANKS1A, CHRNA2, LDLRAD3, ELK3, ZNF621, ITGB6, KLHL13, ZFP90, S1PR4, TMEM255A, IL13RA1, ZNF638, CAB39, TONSL, ERI3, LSP1, KCTD12, NFAM1, ERCC6L2, BASP1, WWC1, KLF5, DERA, MAMDC2, TECRL, RDH14, AOAH, TXN2, APTX, TRIP13, PTMA, WFIKKN2, ATL1, PLEKHA5, NAA50, LSM3, SMAD3, DMD, ACADM, ANTXR1, AFG2A, FAR2, CUX1, SESN3, MED14, CHST7, TRAK1, MED15, DTL, SMUG1, FSTL4, PSPH, DNAH11, POU5F1B, DNM3, KLF10, IMPA2, TAGLN3, ABTB3, PIP4K2A, ENOSF1, LIMS1, SPRED2, ZNF138, EMILIN1, AQP3, ALPK2, GALNT18, ATP2C2, SIX3, LRATD2, XPNPEP1, HAND1, NR1D2, TMBIM6, EPS15L1, RBM27, COL12A1, EGLN1, SINHCAF, TMEM217, MYORG, MZT1, CTIF, TM4SF1, CH25H, EIF3H, DDX5, TAF4B, ACAD8, DTNB, KRABD4, AGA, UBE2H, SMIM29, RRP1B, DSG3, PSMD9, PARD3, TENM4, SCN9A, IQCH, FOXQ1, KANK1, SPATA31A1, SLC22A23, CFAP92, NUCB2, CDK18, ZUP1, NRG3, ZNF518B, PLBD1, FAM178B, ICE2, SFN, FBXO11, PADI4, PAMR1, SLK, ECE1, LGALS3, TIFA, PCNX2, SLC8A1, CMIP, CLDN19, ARHGEF10L, BMP5, LARS1, ATP6V1G3, ITPR1, CIPC, PLXNB1, ARID1B, KATNA1, DUSP1, ELAC2, ERN1, CHCHD1, PSG6, CBR4, CPQ, PXDC1, SLC38A1, RUNX3, CTBP1, SLC2A1, KIF2A, PRR14L, PITPNC1, NLRP10, AKR1C1, PCED1B, SEC24D, H6PD, NIBAN2, NT5DC3, LRRC28, MVB12B, PSD3, XRN2, ESYT2, ABCC4, ABCC9, EIF3CL, ARL4C, SLC10A7, PHACTR4, BMPER, HAPSTR1, PSG4, BBS12, LNX2, ZBTB7C, GLG1, INPP4B, ANKRD13C, SWAP70, TMC7, RBMS1, SEMA3C, NUP35, C1orf116, CDC42EP3, OTUD7B, RAB38, FN1, HEMK2, PRLHR, PLEKHA2, NRP2, GTF3A, ABHD2, SOX9, SLC24A3, ARHGAP12, PTHLH, TOM1, TANGO6, CLDN23, RP1L1, BICRA, EDN2, LRP5, PCSK1, TMOD3, LGALSL, IFNGR2, PHKB, NCEH1, TRIM43, CABCOCO1, TFDP2, ARHGEF37, SLC47A2, PPP2R2B, TMEM138, CTNNA3, DEAF1, LRRFIP2, FHL2, TIPARP, ARAP3, CYB5B, FNTB, CCT3, CSPG4, EPB41L1, NPL, TMEM232, NPIPB3, STON2, PROSER2, AGBL1, AFAP1L2, GPR37, NRP1, SNX1, LTBP2, TMEM45A, TGFA, GSN, CMTM6, SDC1, GPD2, CDCA2, DEGS1, PPDPFL, MTX3, ITGA6, C1orf141, ACSM6, COL17A1, PILRB, DNAAF1, MYT1L, IMPDH1, OSBPL9, TPRG1, C2CD2, PLLP, ZC3H4, TOM1L2, BTG1, CCR7, SLC71A2, LINS1, HSF2BP, ANKDD1B, TMEM200A, RUNX1, NTRK2, LAMA2, ATP6V1G1, TPGS2, RALY, ANXA2, NDRG1, DLX2, LY6D, MCTP2, NCOA6, FAM89B, SYBU, ANAPC1, MAEA, TAGLN2, MACROD2, BLOC1S2, SPARC, COX7A2L, TMC4, STOM, CMYA5, GDA, AGK, CCDC85A, CTTNBP2, HTR7, ADAR, SEC14L2, FCHO2, HMHB1, DIS3L2, PEX6, QSOX1, SCN4B, AKAP13, SLC15A3, PHLDB1, PPP2R2C, MIDN, IGF2R, BCL11B, HK1, EHF, PRSS48, NCOA2, CAMTA1, PDPN, CLPX, IGF1R, NCOA3, SLC51B, ARHGEF4, SPAG16, TEX11, CAMSAP1, ARHGEF28, KCNK10, PPP1R3B, ASAP2, ANKUB1, TNNT2, MLXIP, PNO1, HSD17B2, KCNMA1, UBR4, ZFAND3, YAP1, ZPLD1, MYO5A, CRB2, ARL4A, ZMPSTE24, SOX6, NHERF1, FAM117A, BAK1, SLC22A16, RBP1, UBTD2, TCF7, ABCB5, FAM120B, WDR1, QKI, GGT1, UPK3B, ILRUN, RBM43, ZNF609, MFN2, PEX14, ZCCHC8, C17orf67, ENC1, RNF217, GNRHR, RAB26, REEP5, PRORP, TNFSF4, IGFBP5, CADM2, FAM76B, SCN8A, SOWAHC, KLK6, ZNF230, CDHR2, FAXDC2, EPB42, NDUFS6, CLASP1, OR52E8, PNPLA1, LANCL3, NOD1, GBF1, COL28A1, ELOVL5, MFAP5, LIMK2, P3H4, CYP4F2, ODAD2, PRRG4, ADGRL3, FBXW7, SUN2, RXFP1, NKAIN2, TSPAN12, WNT4, TGFBR2, KATNIP, MEGF9, TFG, PLEKHS1, CAST, ATP6V0D1, MAP3K9, APBB2, MRPS6, TGFB1, SEC16B, KIAA1217, OLA1, NEK1, SPTB, PDPR, FBXO34, ABCB9, ITPK1, BLTP3A, STAG2, NR3C2, SH3GL3, GIT1, PTK2B, ALDH3A1, SKA2, SH3PXD2A, TGFB2, RGS10, NDUFA12, EHBP1, MAGIX, EPHA2, EXOSC7, CD300LD, VIPR1, ESRP1, MID1, SRC, COPS8, UIMC1, ACTN4, MYEOV, SYT6, MAP2K1, TLL1, DUSP22, MBP, MTUS1, PXYLP1, NOVA1, ITPRIP, DDX28, ARID5A, RAB33B, STIM1, CBFA2T2, CAGE1, ITPRID1, VAPA, RASSF6, ZNF703, KLRG2, DNMT3B, CCNY, KIFBP, LAPTM4A, NBPF1, C11orf24, RASD2, RAPGEF2, PHEX, CBLC, ST3GAL1, TUFT1, LCOR, EMC3, TBC1D19, MSN, CRKL, NDFIP1, JCAD, ARHGAP26, RTF1, BNC1, RAB27B, SMCO1, NAV2, ZDHHC14, SUCLG2, ARID1A, ZNF608, S100A8, PHF13, E2F7, VCX, RIMS3, MYH10, BTG4, TEAD3, SLC13A2, ATG13, NPC2, VGLL4, SEC11A, ISX, HMCN1, MAPK9, SCAPER, FNDC3B, RTN4, ROR1, BCAS3, KCNT2, FAM241B, WWTR1, RERE, FKBP5, PLEKHG3, TMEM38B, NAALADL2, CISH, NIPAL2, CIB2, FGF14, TNK2, CNGB1, WDFY1, LCE6A, CHST6, SLC7A6, ASH1L, AMMECR1L, OR4F17, LMTK2, IL38, TP73, GNG12, ARFGEF3, ZNF362, SLC6A6, P3H1, SNX31, CORO2B, STARD13, N4BP1, ZNF367, SYNE2, CFAP251, OBSCN, SIRPA, MDFI, DNAJC17, CDH26, PDE4D, MSRB2, ZFPM2, PLA2G2D, MYH9, OSBP, TBC1D1, BTRC, AKIRIN1, BNC2, NENF, TGFBR1, DLGAP1, THBS2, CELSR2, FBXO32, VAV2, TUSC1, ACOXL, SLC4A1AP, DIS3, RBMS3, SPAG17, AFDN, WNT7A, SF3B3, ATL2, IGFBP3, SMG6, ST3GAL3, ATP8B4, SIK3, SLC38A9, TMEM267, ZNF460, CLDN16, SLC47A1, CSTA, SIRPB2, NT5E, KIF5C, TPD52L2, NCOA7, CDH8, CAMKMT, GSR, TTC7B, MYO19, OLFML2A, DCLK3, ANKH, ADORA2B, DHX9, EDN1, MTRF1, CTSO, C1orf21, RAB27A, ETF1, ACTL7B, MMP14, SPSB1, ARSI, NPC1L1, SACK1D, RNF19B, CLDN20, GALNT5, EIF2B3, ST6GALNAC2, CELSR1, FRMD4B, LNPK, RND3, USP22, ZC3H7A, FAM169A, CCDC144A, CCR1, RIOK3, MKLN1, CHL1, PRPF6, CHCHD6, EGFR, TMEM237, IKZF3, SERPINB2, DENND5A, GLB1, CBFA2T3, TMEM229B, DYRK2, BLMH, MCC, SLC25A3, THSD4, SH3TC2, SLC35F3, TTK, TSC22D2, KCNJ15, VANGL1, ST3GAL6, BTNL2, ZNF655, GJA1, BAZ1A, MOAP1, NFIA, KCNU1, NDFIP2, VPS13B, TNFRSF12A, ZNF654, ZCCHC14, TBXAS1, ITPR3, CHADL, BICD2, RAB11A, ZG16B, ADARB1, CHRNE, PDE2A, SREBF2, RXRA, LRRC66, DOCK1, DENND2A, UBE4B, TET2, PTEN, VGLL2, CHST11, CTDSP2, CHMP1A, LPAR3, BCL9L, CBLB, RAI1, FRMD5, ATAD3C, SPAG9, STX11, KLF6, UCHL3, TMEM158, MTERF1, APOBEC3A_B, CAV3, ZFP36L1, TRAM2, TANK, IQCJ-SCHIP1, ZNF704, GAS6, PIK3C2B, PGAP1, AP2S1, PSG5, ARID5B, FREM2, TMOD2, PPRC1, IER5, TPST2, KCNMB2, PLEKHF2, LYSMD3, IRX4, TOMM20, ADD2, MRTFA, RMI2, TMEM65, ITGB1, TMEM184B, JAG1, SUSD1, LARGE1, HSF1, UNK, VIPR2, SERBP1, LEP, ACVR1B, LDLR, ARMH4, HOMER3, ATF7IP2, NUAK2, MED27, TFAP2B, SLMAP, AFAP1, ZDHHC5, TSHZ2
